Paper: PMC5028707
Gene lists read by software from the paper's tables and supplementary files (Rummagene). Names were converted to human gene symbols, whatever the organism studied; row order is not kept.

Column: srep33605-s2.xls-Human_x_SINE_1096_supplT1-Name
Caption: Supplementary Dataset 1
Genes (850): ZSWIM7, SMAD9, LIFR, AKAP9, ENG, TMBIM1, PDCD2, MST1, LYVE1, RAG2, ARV1, CNOT11, DARS2, ITGA4, ZFHX2, TTN, DUOX1, EVC, TNK1, DONSON, ZNF839, CD300LF, PCGF3, ERAP2, MORN4, CC2D2A, CRLF1, MMP24, PPID, RAPGEFL1, NAPG, TMEM74B, ATAD5, AP3B2, EIF2AK4, CCNG1, NEMP2, CTHRC1, ZNF544, GPAT2, CEP76, VSIG2, CHRNB1, EVA1B, CCDC181, TCF7, STK17A, CPE, RMP64, DHODH, MUC4, EIF2A, C4BPA, WDR19, KCNMB1, SPATA31G1, RAPH1, MTHFD1, NUDT13, GPR171, COQ8A, PPP1R12A, WDR88, CFAP61, ZNF710, CPT2, SCUBE3, ENKUR, CNNM3, FSD2, ESAM, TMEM126A, NCBP1, FSTL1, SLC7A6, CEACAM1, ASB14, CBY3, VPS45, FBXL22, FIRRM, GJD4, THTPA, DNAJC24, CEP295, TEDDM1, EVI2B, ARF4, OAZ3, PROX2, NUTM2G, CYP2A6, SMC4, ASIP, LPCAT3, GRM3, SLC18A2, RMC1, POLQ, ZNF587, MACROH2A2, PON1, LYG1, TSPAN16, CENPN, TMEM109, CCNE2, MEIOB, PCP2, PGLYRP1, PNPLA4, CYP20A1, ACOT2, MTRF1L, OGFOD1, RBPMS, EXOSC8, NR1I3, SLC22A4, CXCL16, PPP2R3A, C22orf23, C2orf15, FUCA2, CHIT1, ZDHHC22, XTBD1, PSMD7, TMEM115, ITSN2, GBP2, B3GALT2, PIEZO1, SRR, NOCT, VSIG8, DNAJB7, ACSM6, BAIAP2L1, DCLRE1C, DDB2, NDUFV2, ELK4, MATN2, UTP20, IMPG1, FUT2, VAC14, CLTC, NUDT15, HGS, L3MBTL2, SPIN2A, TLCD3A, ITGA9, ABHD5, TTC1, RPL12, RSPH14, ZNF785, DCDC2B, POLR1G, ZNF559-ZNF177, SLC22A24, C22orf39, MYRIP, RSPO3, YRDC, ARMC5, GCNT7, LRRC40, TMC4, GLIPR1L1, CPB2, GPR82, SLC68A1, ANKRD61, ABRA, CNNM4, GP1BA, NUDT4, SHOC1, FHIP2B, PDXK, BAG2, SNAP23, HHIP, GARIN6, TDRD6, LMOD1, CEBPZ, BTBD18, PDE7A, SLC1A1, REV3L, TSSK4, ARL8A, A2M, NMNAT3, TYW5, ZNF552, POLH, SLC1A4, SEC14L2, PLAC9, CDS2, MAK, LCA5L, NUP85, MCTS1, POLR3G, CPNE2, BAD, NME9, SPDYE3, ANKHD1-EIF4EBP3, ANGPTL2, VPS13B, FHOD1, PDXDC1, TMEM45B, GNPTAB, PM20D1, LIPE, RARRES1, RALGPS1, CNOT2, DOCK2, ITGA5, DRC2, MYO5A, FKBP14, DOLK, CHST9, TRIM13, NODAL, ZSCAN1, RNF32, AVIL, FAM151A, PLET1, IZUMO1, ATP8B1, ASCL5, TUBB, APOBEC4, LIPI, MMRN2, TIRAP, SMIM19, CCNJ, VPS4A, SLC3A1, PATE3, ARPC4-TTLL3, SCN9A, CDC26, MOB2, RILPL1, CHORDC1, NUMB, NT5E, PGAM2, ZNF41, NONO, TMED6, CLYBL, LMNTD2, ZNF814, POLD4, ZNF750, FAT2, CEMIP, ARHGAP30, PIGB, TAGAP, NIT1, CAPN9, PSG3, NUP210L, GJA4, ATP13A5, TRIM52, FILIP1L, GABRB2, SEC61A2, CERS5, LAMA4, CXXC4, KLB, KATNIP, CLPTM1, DUSP28, ACAP1, ZNF397, GUF1, STRC, CPSF3, ABCB1, CCAR2, ASB16, C1QTNF7, MYADML2, KRTCAP3, ZSCAN16, DIABLO, MEGF11, NECAP2, THEM5, NOXO1, ERO1B, CCT8, FAR2, CBY1, RHOQ, ZNF674, KCNV2, RNF138, GOLGA6L7, SPRYD4, MASP1, POMZP3, TRABD, ZNF483, ZSCAN22, CYP3A7-CYP3A51P, F5, LURAP1L, PFN4, NRIP2, PRNP, KHK, IPO5, GLTPD2, SLC47A2, LRRC37A, CIBAR1, ZBTB32, ATP2C2, SLC23A1, CYCS, MYH11, E2F5, P2RY14, SLC27A5, ZNF446, TUBA3D, TRMT2B, MEP1B, PMM1, HYAL1, FRMD4A, DRC3, BMP8B, ITIH2, ABI3BP, FAM86B1, CA1, GNAT2, TRAF3IP2, ECT2L, ASB8, CC2D2B, EMC3, SNAI3, RFX4, MXRA8, ACSL5, ACOT4, SLC13A4, SOX12, ARG2, TMEM123, LDHAL6A, ACMSD, LONP2, PSMC1, CIMAP1B, CCNK, PDSS1, CSRP2, ZBED4, OXA1L, TIMP3, ZNF540, TOP6BL, C3orf49, HACD3, SIRPA, KHDC1, STAG1, SDS, DCBLD1, CDK15, DUSP16, COL10A1, HAAO, PCF11, FAM177A1, CPSF4, FAM227B, USH2A, PRC1, LETM2, CDHR2, CCDC183, FAM177B, PIP, CPVL, TMEM204, NRF1, LRIT2, POLE2, GRHL3, SPSB3, PALLD, GLE1, EIF2S2, SLC25A18, XRCC3, TYMP, SPMIP2, SERPINE3, ACSF2, SLC51A, ADCY7, ZNF175, KANSL1, ERAP1, CDHR5, HSD17B1, UQCC6, ZNF45, PEX6, DNAAF8, C11orf42, TMEM220, CENPV, ZNF764, FGD1, STAC3, DKK4, HSD3B7, TRIM62, UTP14A, USP6, DRC5, FAM149B1, TOR1B, METAP1D, NUAK1, GCM2, SPG11, EXOC3L1, B4GALT3, ALDOB, TRIM32, SPINK13, CRYBA1, TTC28, NDRG4, ITFG2, GRM6, ACOT8, NUDT5, ENTPD1, ANGPTL1, TRAF3IP3, ATG14, MYO19, ZNF546, SUV39H1, SMU1, FAM216A, CYP3A4, MASP2, FRG1, CAMK1, MEIOC, LOXL2, LIG3, SYCP3, CKMT2, BRCA2, LTBP2, EFCAB10, RPL5, ETFBKMT, SNX22, PRSS48, HADHA, ZCWPW1, RCE1, RIT1, ZSCAN32, CHAC2, NATD1, GNRHR, NME6, TGFBR3L, TEX10, LRRC34, SETMAR, RAD51, SLC24A1, NEK11, ZNF517, CELA2B, PRSS37, POPDC3, MYO5C, TRUB2, FSIP2, LYG2, STKLD1, ZBTB8A, SLC16A4, FCHSD1, IGSF22, KCNRG, GSK3A, FANCC, KCNJ13, FGF1, UBE2A, PSMG2, FMNL1, TECPR2, TATDN1, HTR2B, PRDM8, SFTPD, CCM2L, GPR87, TTPAL, EIF2B5, GPR62, ELK3, LRRC14, COX7A1, IDNK, HECTD2, POMGNT1, GREB1L, SETDB1, SLC22A25, PTPN18, PDE6A, PSG1, INTS4, SMTNL1, MMS19, PTK6, PSMD5, CHAD, FBXW8, SYT15, VSIG10, PGM1, ABTB2, MLH1, REC114, LRRC75A, FXR1, RMDN1, ARSB, GSTT1, TACR2, CLDN18, IRF1, CFAP20DC, TSSK3, USP45, CYB561D1, ARHGAP24, DMAC2L, MIOS, PPP2R3C, MCM2, HEATR9, MAMDC2, CD160, FKBP4, RBP2, COG7, YIF1A, FREM3, NOP16, OR52W1, COPB2, OVOL3, LRTM1, CSTF3, CRLF3, CXCL17, CYP3A5, ANKRD13A, INKA2, ARL13A, SLC51B, GSAP, RUNX2, ZFYVE16, IMMT, SGCG, ZSWIM1, MAX, SLC25A15, AGK, FMO5, RINT1, RIC1, PAPPA, PEX1, CREBL2, ARHGEF26, EVA1C, TYW1, FASTKD3, MOK, ATP6V1B1, NCOA4, TAF9B, LRRC39, FBXL8, PLD6, TG, GPR68, SLC66A3, ACTL6A, PFKM, TK1, PKD1L3, AKT3, WDR93, GRM7, COL6A6, PKD2L2, MYOT, RHBDL2, MYO5B, OR13J1, SIGLEC15, PRRT3, SCUBE2, MYCBP, ZNF461, NANS, SBSPON, SLC10A1, PLPP5, PNKD, TNP1, BMP8A, SLCO2B1, RAB37, SLC16A1, ELMOD3, LRP2BP, APOBEC2, TTC23L, SLC7A14, UBA5, ROMO1, ANGPT2, MYO1F, BCO1, FXYD1, TUSC1, PDZK1, GPX2, SYCP2, ATG16L2, MXD1, PLD4, ANKRD42, FN1, ELN, ENKD1, KMT2E, PRR3, TOR3A, OSGEPL1, NDUFS7, OSGIN2, CHRM5, MLANA, GNB4, COL26A1, USP39, CD27, TTC23, HEATR4, TMPRSS11D, RBP3, KIF9, NUP188, STARD5, CLDND1, FAM151B, WDR5B, OIP5, CACNA1D, RBKS, GPR107, RTL9, SAMD14, HACD4, CACYBP, PZP, KPNA5, RASA1, DNAH11, RDH13, RSPH3, BLTP3A, DNAH10, NCAPD2, AQP11, GLB1L3, ANKS4B, FSTL3, WDR46, VPS37A, STAG3, TP53TG5, THBS1, SNF8, WDR73, C2orf81, UPP2, CNOT3, HIPK4, OMG, SGMS2, MRPL16, CFB, PRKCQ, PARD6G, ACSL6, RFC5, DEPP1, ZFP2, RIGI, MYH7B, PDCD1LG2, LAMB1, CAMK2D, IQCC, IFIT3, KANSL1L, EFCAB9, OFD1, PPM1M, CLDN20, NAALAD2, TMCO4, CSMD1, PTPRG, WIPI1, ACTA2, OR2H2, LRRTM3, FUZ, EFCAB13, ZNF789, IGFL4, NEB, CD53, RPA3, PLN, CCDC191, ALKAL2, ALOX12, ZNF227, CDKL1, SLC12A7, PEX12, ADAMTS13, PAPSS2, TMEM139, COL4A3, ACOT6, RMND1, ST6GALNAC2, POLR2L, OTUB2, RTL1, ANXA9, CTNS, DDX53, DENND1A, STXBP1, NLRC3, SLC38A10, NAGS, AKAP19, MGARP, TGFB3, PLCD4, NUBP1, ST8SIA5, TAF6L, IL17RB, GCFC2, SLC22A8, LSR, P2RY12, FAM90A1, RASGRP4, SCAP, VPS52, NAGA, TSPAN11, CHURC1-FNTB, INSYN2B, HMGB4, STX19, ADA, RYR3, PSMA3, CC2D1B, EPHX4, THRSP, SLC5A4, SLC5A9, DPP4, MATN1, CD5, CACNA2D4, INSYN2A, ALDH1A3, GPT, TOMM20L, NKTR, METTL3, FAM181A, BORA, ITGA2, GBP3, KDM2B, CMC4, PCDH12, DNAJC2, SPTBN5, ZKSCAN3, KATNA1, APPL1, IL7, PRKD3

Column: srep33605-s3.xls-x_sine_AUG_129_supplT2-Name
Caption: Supplementary Dataset 2
Genes (88): DMAC2L, EVI2B, LRRC14, IPO5, PPP1R12A, CCAR2, OR2H2, CDHR2, NUDT15, ZSWIM1, FAM86B1, KPNA5, MACROH2A2, CIMAP1B, FAM90A1, ZBTB32, MYADML2, OAZ3, ZNF45, FBXL8, SNX22, IFIT3, MYOT, GPR62, NUDT13, C1QTNF7, TP53TG5, TMEM109, TCF7, ACOT2, ASIP, ITFG2, RSPH3, PFN4, MCM2, TRIM13, NUTM2G, GLTPD2, SLC1A4, C2orf15, MXRA8, SPDYE3, ETFBKMT, SETMAR, COL26A1, TTPAL, IGFL4, CCNJ, THEM5, TRABD, CELA2B, TIRAP, EVA1B, ACOT6, GABRB2, ZKSCAN3, VSIG8, SERPINE3, PATE3, TMEM126A, RMC1, C3orf49, ADAMTS13, SYT15, FAM177A1, HMGB4, OMG, CNOT2, PSG1, IDNK, C11orf42, CLPTM1, PNPLA4, AKAP19, GARIN6, ARSB, GJD4, COL10A1, GJA4, RPL5, LIFR, APOBEC2, HSD17B1, NDRG4, ITGA2, TGFBR3L, RCE1, PSMA3
